Gene lists read by software from the paper's tables and supplementary files (Rummagene). Names were converted to human gene symbols, whatever the organism studied; row order is not kept.

Genes (219): YME1L1, AP5M1, CHMP5, SP100, TLR1, IL10RB, CREB5, STX7, LIMK2, H2BC21, CHMP2B, HSPA6, PTGDS, CD163, CFLAR, TFEC, C5AR1, NBN, JMJD1C, PPP4R1, PKN2, LAP3, DICER1, CSTA, VEZF1, PLSCR1, ACTN1, SRPK1, FOS, ATP2B1, DOCK2, CAPZA2, HSD17B4, HMGB2, MARCHF7, USP4, SAMSN1, MMP9, WASHC4, FYB1, UBE2J1, FRY, CD36, SAMD9, TLR8, NFIL3, DUSP1, ZNF292, WIPF2, IRF2, USP1, NAMPT, DMXL2, HNRNPA2B1, DPYD, RAF1, LAMTOR3, FXR1, PRKCB, SENP6, TSC22D1, RB1CC1, SEC11A, NACC2, TDP2, CASP1, G0S2, ITGAM, PLXNB2, HNRNPH2, MARCKS, PTPRC, GLRX5, JAK2, MAFB, PTGS2, RIPOR2, EVI2A, CLK4, LYST, PADI4, PRRC2C, TMEM131, SUB1, CFD, AKAP13, TLE4, ADGRE2, KCTD12, GNAI3, KRT23, SNW1, ZMYND8, ATG3, GUK1, NFE2L2, CRISPLD2, ANXA1, CAMP, GSPT1, HAGH, DENND5A, TANK, PRKAR1A, SNX2, NUDT4, KLF4, SERP1, CD55, RSRP1, PICALM, RNF13, RGS2, RBBP6, ARHGAP26, LY96, CTBS, TRIB1, KLHL2, UBA3, FMR1, ABHD3, FPR1, ABI1, MCUR1, ADCY7, CAST, RBM5, DUSP6, IGF2R, MAN1A1, CYRIA, PSMF1, NOD2, ITSN2, LMO2, CDC42, GTF2B, PSMA4, HHEX, SMCHD1, TNFAIP6, STK17B, ANXA3, PTPRE, QKI, RESF1, LTF, MME, MARCHF1, YWHAH, CD58, MFSD1, CREBBP, BRD2, APOBEC3A, RSRC2, PPP2R3C, HNRNPH3, RHOB, BAZ1A, U2SURP, ATG12, NPTN, CD1D, FBXO7, SCFD1, MBNL1, IDS, BLTP1, HBQ1, LILRB2, KCNJ15, FPR2, MXD1, IFRD1, CSGALNACT2, LYPLA1, GBP2, RNASE6, MMD, ZNF12, NIPBL, KYNU, MAP3K7, RAPGEF2, TAOK3, IGSF6, CREB1, NUMB, CYP1B1, TOR1B, ZFP36L1, IRAG2, IRAK3, NRBF2, PCMT1, ABHD2, STXBP3, MCL1, UBE4A, PRKCD, CYP4F3, AIM2, CKAP4, MEGF9, PIGB, WDFY3, WSB1, SELENBP1, ANPEP, EXOC1, SPG11, PJA2, ACSL1, SGK1, PAK2, CDC42EP3, DPYSL2
Column: pone.0029506.s002.xls-fold_changes_2_no_correction-Gene_Symbol
Caption: were up-regulated and 10 genes are down-regulated in GBS group, respectively (Table 1 and **Table S2**)  Lists of all up- or down-regulated genes in the leukocytes of GBS patients. (XLS)  Click here for additional data file

Paper: PMC3254618
